Paper: PMC11121007
Source: Rummagene, which extracts columns of genes from supplementary tables. Genes are given as human symbols even where the study used another organism, and not in the table's order.

Column: ijms-25-05219.nxml-Table_1-Gene
Genes (9): BCL2, CCL2, CXCL12, FGF2, HIF1A, HMOX1, IL6, TGFB1, VEGFA
